Paper: PMC5986773
Gene lists read by software from the paper's tables and supplementary files (Rummagene). Names were converted to human gene symbols, whatever the organism studied; row order is not kept.

Column: 41598_2018_25851_MOESM2_ESM.xls-Sheet1-Unnamed_4
Caption: of aPWV from the ENIGMA study. The discovery subjects represented the top and bottom **1**  Supplementary Table 1
Genes (44): CXCL12, SPP1, ABCC6, ELN, MMP2, CTNND1, TBCE, TYRO3, ADIPOQ, PNN, AHSG, FSCN1, CDC42EP3, COL19A1, IL18, CSPG5, CKAP4, ARPC4, EPB41L2, ITGB3, MFAP2, LMNA, OMD, ACTG1, ITGB5, AKAP9, COL6A3, MMP3, MMP9, ITGA6, IL6, PRPH, DCN, CRP, MYO1C, COL3A1, ITGA2B, KL, GABARAPL2, DGCR6, THBS2, LOX, LTA, ABI1

Column: 41598_2018_25851_MOESM3_ESM.xlsx-SNP_List-Unnamed_1
Caption: Of the 384 tagSNPs genotyped (Supplementary Table **2**)  Supplementary Table 2
Genes (48): IL6, COL19A1, LTA, NOS3, PNN, TYRO3, DGCR6, TBCE, FSCN1, CKAP4, GABARAPL2, ABCC6, EPB41L2, CDC42EP3, LMNA, IL18, LOX, ITGA6, OMD, FN1, FGB, TGFB1, ITGB5, THBS2, COL3A1, ACAN, SPP1, AKAP9, CRP, FBN1, ARPC4, DCN, MMP9, MMP2, AHSG, COL6A3, ABI1, MFAP2, CSPG5, MMP3, KL, ELN, CTNND1, MYO1C, ITGA2B, ADRB2, ITGB3, CXCL12
